Paper: PMC11254748 (part 1 of 2)
Gene lists read by software from the paper's tables and supplementary files (Rummagene). Names were converted to human gene symbols, whatever the organism studied; row order is not kept.

Column: 41586_2024_7620_MOESM3_ESM.xls-Sheet1-Unnamed_12
Genes (2205): A1BG A2M AAAS AADAT AAMP AARS1 AARS2 AASDHPPT ABCB7 ABCE1 ABCF1 ABCF2 ABCF3 ABHD14B ABHD16A ABI1 ABLIM1 ABRAXAS2 ABTB3 ACAA1 ACACA ACAD9 ACADM ACADVL ACAP2 ACAT1 ACAT2 ACLY ACO1 ACO2 ACOT13 ACOT7 ACOT9 ACOX1 ACP1 ACP2 ACSL1 ACSL3 ACSL4 ACSS2 ACTA1 ACTB ACTL6A ACTN1 ACTN4 ACTR10 ACTR1A ACTR3 ACYP1 ADAM15 ADAM9 ADAR ADGRE5 ADH5 ADH7 ADI1 ADISSP ADK ADNP ADPRS ADRM1 ADSL ADSS2 AFDN AFG2A AFG3L2 AFP AGK AGL AGO2 AGPS AHCY AHCYL1 AHNAK AHNAK2 AHSA1 AIFM1 AIMP1 AIMP2 AK1 AK2 AK3 AK4 AKAP1 AKR1A1 AKR1B1 AKR1B10 AKR1C1 AKR7A2 ALB ALCAM ALDH16A1 ALDH18A1 ALDH3A2 ALDH6A1 ALDH7A1 ALDH9A1 ALDOA ALDOC ALG5 ALYREF AMDHD2 AMFR AMPD2 AMY1A ANKFY1 ANKHD1 ANKRD17 ANKRD30B ANKRD54 ANLN ANP32A ANP32B ANP32E ANPEP ANXA1 ANXA11 ANXA2 ANXA3 ANXA4 ANXA5 ANXA6 ANXA7 AP1G1 AP2A1 AP2M1 AP2S1 AP3B1 AP3D1 AP3M1 AP3S1 AP4B1 APBB1 APEH APEX1 API5 APMAP APOB APOE APP APPL1 APRT ARAP1 ARCN1 ARF3 ARF4 ARF5 ARFGAP1 ARFGAP3 ARFGEF2 ARFIP1 ARFIP2 ARHGAP1 ARHGAP17 ARHGAP35 ARHGEF1 ARHGEF2 ARL6IP1 ARL6IP5 ARL8B ARMC6 ARNT ARPC1A ARPC1B ARPC2 ARPC3 ARPC4 ARPC5L ARPP19 ARRB2 ASCC1 ASCC3 ASNS ASPH ASS1 ATAD3A ATAD3B ATF4 ATG16L1 ATG2A ATG2B ATIC ATM ATP13A1 ATP1A1 ATP1B1 ATP1B3 ATP2A2 ATP2B1 ATP2B4 ATP5F1C ATP5F1E ATP5IF1 ATP5ME ATP5MF ATP5PB ATP5PO ATP6V1A ATP6V1B2 ATP6V1C1 ATP6V1E1 ATXN10 ATXN2 ATXN2L B2M BAG2 BAG3 BAG6 BAIAP2 BCAP31 BCAR1 BCAS2 BCAT2 BCCIP BCLAF1 BHMT BID BLMH BLVRA BLVRB BNIP1 BNIP3L BOP1 BRD4 BRD9 BRI3BP BSG BTAF1 BTF3 BUB1B BUB3 BYSL BZW2 C11orf98 C19orf53 C1orf198 C2orf69 C3 C4A C5 C8orf82 CAB39 CACYBP CAD CALD1 CALM1 CALR CALU CAMSAP2 CANX CAP1 CAP2 CAPN1 CAPN2 CAPNS1 CAPRIN1 CAPS CAPZA1 CAPZA2 CAPZB CARHSP1 CARM1 CARS1 CARS2 CASK CAST CAT CBFB CBR1 CBS CBX3 CC2D1A CCAR1 CCAR2 CCDC22 CCDC47 CCDC51 CCDC6 CCDC86 CCDC88A CCDC9 CCNT1 CCS CCT3 CCT4 CCT5 CCT6A CCT7 CCT8 CD2AP CD2BP2 CD46 CD9 CDC37 CDC42 CDC42BPB CDC42EP2 CDC5L CDC73 CDK1 CDK11A CDK4 CDK5RAP3 CDK7 CDK9 CDV3 CELF1 CEP170 CERS2 CERT1 CFAP298 CFB CFI CFL1 CHCHD1 CHCHD2 CHD4 CHMP1A CHMP1B CHMP2A CHMP2B CHMP3 CHMP4A CHMP4B CHORDC1 CHP1 CHRAC1 CIAO2B CIAPIN1 CIP2A CISD1 CISD2 CIT CKAP4 CKAP5 CKB CLASP1 CLCC1 CLIC1 CLIC4 CLINT1 CLIP1 CLP1 CLPB CLPP CLPX CLTA CLTB CLU CLUH CMAS CMBL CMC2 CMPK1 CMTR1 CNDP2 CNN2 CNN3 CNOT1 CNOT12 CNP CNPY2 COA3 COASY COL2A1 COL6A1 COL7A1 COLGALT1 COMMD5 COMT COPA COPB1 COPB2 COPE COPG1 COPG2 COPS4 COPS5 COPS6 COPS7A COPS8 COPZ1 COQ5 COQ9 CORO1B CORO1C CORO7 COTL1 COX4I1 COX5A COX6B1 CPNE1 CPNE3 CPOX CPS1 CPSF2 CPSF6 CPSF7 CPT1A CPT2 CPTP CREG1 CRELD2 CRIPT CRK CRKL CRMP1 CRTAP CRTC3 CRYBG3 CRYZ CS CSDE1 CSE1L CSK CSNK1E CSNK2A1 CSNK2A2 CSNK2B CSPG4 CSRP1 CSRP2 CSTF1 CSTF2 CTBP1 CTBP2 CTDP1 CTH CTNNA1 CTNNBL1 CTNND1 CTPS1 CTPS2 CTSD CTTN CTTNBP2NL CUL1 CUL3 CUL4B CUTA CYB5A CYB5R1 CYB5R3 CYC1 CYCS CYFIP1 CYP27A1 CYRIB DARS1 DARS2 DAXX DAZAP1 DBI DBNL DBR1 DCK DCPS DCTD DCTN1 DCTN2 DCTN3 DCUN1D5 DCXR DDAH1 DDB1 DDB2 DDOST DDT DDX1 DDX17 DDX18 DDX19A DDX20 DDX21 DDX23 DDX24 DDX3X DDX41 DDX42 DDX46 DDX47 DDX5 DDX50 DDX54 DDX55 DDX6 DECR1 DEK DENR DERA DFFA DHCR24 DHRS7 DHX15 DHX30 DHX35 DHX57 DHX9 DIABLO DIAPH1 DIAPH3 DIS3 DIS3L2 DLAT DLD DLGAP5 DLST DMD DNAAF5 DNAJA2 DNAJA3 DNAJB1 DNAJB11 DNAJC10 DNAJC13 DNAJC16 DNAJC3 DNAJC7 DNAJC8 DNASE2 DNM1L DNM2 DNMT1 DOCK5 DPP3 DPP9 DPY19L1 DPYSL2 DRAP1 DRG2 DSP DST DSTYK DTD1 DTYMK DUS1L DUS3L DUSP12 DUSP3 DUT DYNC1H1 DYNC1I2 DYNC1LI1 DYNC1LI2 DYNLL1 DYNLL2 ECE1 ECH1 ECHS1 ECI2 ECPAS EDC3 EDC4 EEA1 EEF1A1 EEF1A2 EEF1B2 EEF1D EEF1E1 EEF1G EEF2 EEF2K EFHD2 EFL1 EFTUD2 EGFR EHBP1 EHBP1L1 EHD1 EHD4 EIF1AD EIF1AX EIF2A EIF2AK2 EIF2B1 EIF2B2 EIF2B4 EIF2D EIF2S1 EIF2S2 EIF2S3 EIF3A EIF3B EIF3C EIF3D EIF3E EIF3F EIF3G EIF3H EIF3I EIF3J EIF3K EIF3L EIF3M EIF4A1 EIF4A3 EIF4B EIF4E EIF4E2 EIF4G1 EIF4G2 EIF4G3 EIF4H EIF5 EIF5B EIF6 ELAC2 ELAVL1 ELOB ELP1 EMC1 EMC2 EMD EMG1 EML2 EML4 ENAH ENO2 ENSA EP300 EPB41 EPB41L2 EPRS1 EPS15L1 ERC1 ERGIC1 ERH ERO1A ERP44 ERRFI1 ESD ESYT1 ESYT2 ETF1 ETFA ETFB ETHE1 EWSR1 EXOC1 EXOC2 EXOC4 EXOC5 EXOC6 EXOC7 EXOSC1 EXOSC10 EXOSC6 EZR F5 FABP5 FADD FAF2 FAHD1 FAIM FAM114A2 FAM120A FAM162A FAM3C FAM50A FANCD2 FARSA FARSB FASN FASTKD4 FBL FBLN1 FBP1 FBXO3 FDPS FDX1 FDXR FEN1 FERMT2 FH FHL1 FHOD1 FKBP10 FKBP15 FKBP1A FKBP2 FKBP3 FKBP4 FKBP5 FKBP8 FLII FLNA FLNB FLNC FMC1 FMOD FMR1 FNBP4 FOXK1 FRMD8 FSCN1 FTH1 FUBP1 FUBP3 FUNDC2 FUS FXR1 FYTTD1 G3BP1 G6PD GAK GALE GALK1 GALNT2 GALNT7 GAPVD1 GAR1 GARS1 GART GATAD2A GATAD2B GATD3 GBE1 GBF1 GBP1 GC GCC2 GCLC GCLM GDI1 GDI2 GEMIN4 GEMIN5 GET3 GET4 GFM1 GFPT1 GFPT2 GFUS GGCX GIPC1 GIT1 GIT2 GLG1 GLO1 GLOD4 GLRX GLRX3 GLS GLUD1 GMDS GMFB GMPPA GMPPB GMPS GNA13 GNAI2 GNB2 GNE GNG5 GNL1 GNL2 GNPDA1 GNS GOLGA2 GOLGA3 GOLGA4 GOLGA5 GOLGB1 GOLIM4 GOT1 GOT2 GPCPD1 GPD1L GPD2 GPI GPS1 GPSM1 GPT2 GPX4 GRB2 GRHPR GRK6 GRPEL1 GRSF1 GRWD1 GSK3B GSKIP GSN GSPT1 GSR GSS GSTM3 GSTO1 GSTP1 GTF2B GTF2E2 GTF2F1 GTF2F2 GTF2I GTF3C2 GTF3C4 GTF3C5 GTPBP4 GYS1 H1-0 H1-10 H1-2 H2AC20 H2AX H2BC12 H2BC21 HACD2 HACL2 HADH HADHA HADHB HAGH HARS1 HAT1 HBD HBS1L HCCS HCFC1 HDAC1 HDAC6 HDDC3 HDGF HDGFL2 HDHD5 HDLBP HEATR3 HEATR5B HEBP1 HERC4 HERC5 HEXB HGS HIBADH HIBCH HINT1 HIP1R HK1 HK2 HLA-A HMBS HMGB1 HMGB2 HMGB3 HMGCL HMGN1 HMGN2 HMGN3 HMGN4 HMOX2 HNRNPA0 HNRNPA2B1 HNRNPAB HNRNPC HNRNPD HNRNPF HNRNPH1 HNRNPH2 HNRNPH3 HNRNPK HNRNPL HNRNPM HNRNPU HNRNPUL1 HNRNPUL2 HP1BP3 HPRT1 HSD17B10 HSD17B4 HSDL2 HSP90AA1 HSP90AB1 HSP90B1 HSPA13 HSPA1A HSPA4 HSPA4L HSPA5 HSPA9 HSPB1 HSPD1 HSPE1 HSPH1 HUWE1 HYOU1 IARS1 IARS2 IDE IDH1 IDH2 IDH3A IDH3B IDH3G IGBP1 IGF2BP2 IGF2BP3 IGF2R IGFBP2 IGFBP4 IKBIP ILF2 ILF3 ILK ILKAP IMMT IMPA1 IMPACT IMPDH1 IMPDH2 INF2 INO80B INPP1 INPPL1 INTS1 IPO4 IPO5 IPO7 IPO9 IQGAP1 IQSEC2 IRF2BP1 IRF2BP2 IRGQ IST1 ITGA3 ITGA5 ITGAV ITGB1 ITIH1 ITIH2 ITIH3 ITIH4 ITPA IWS1 JMJD6 JPT1 JPT2 JUP KARS1 KCTD5 KDM1A KDM3B KDM5C KGD4 KHDRBS1 KHSRP KIAA1143 KIAA2013 KIF11 KIF13B KIF1B KIF2A KIF2C KIF3B KIF5B KIN KLC1 KLC2 KLHDC4 KNG1 KPNA2 KPNA3 KPNA4 KPNA6 KPNB1 KRT1 KRT18 KRT19 KRT7 KRT8 KRT83 KRT9 KTN1 LACTB2 LAMP1 LANCL1 LAP3 LARP1 LARP4 LARP4B LARS1 LARS2 LASP1 LCMT1 LCP1 LDHB LEO1 LETM1 LGALS1 LGALS3 LIG1 LLGL1 LMAN1 LMAN2 LMF2 LMNA LMNB1 LMNB2 LONP1 LONP2 LRBA LRP1 LRP1B LRPAP1 LRPPRC LRRC40 LRRC47 LRRC59 LSG1 LSM1 LSM12 LSM14A LSM3 LSM4 LSM6 LSM7 LTA4H LTF LUZP1 LUZP2 LYPLA1 LYPLA2 LYPLAL1 LZTFL1 MACF1 MAD2L1 MAGED2 MAGOH MANF MAP1B MAP1S MAP2K1 MAP2K2 MAP2K3 MAP3K7 MAP4 MAP4K4 MAP7 MAPK1 MAPK10 MAPK3 MAPK7 MAPRE1 MAPRE2 MAPRE3 MARK2 MARS1 MASTL MAT2A MAT2B MATR3 MAVS MBNL1 MCAT MCCC1 MCCC2 MCM2 MCM3 MCM4 MCM5 MCM6 MCM7 MCM8 MDH1 MDH2 MDN1 ME2 MECR MEPCE MESD METAP1 METAP2 METTL2B METTL3 MFN2 MGME1 MGST1 MIA3 MICAL3 MICALL1 MIF MIPEP MIS18BP1 MIX23 MLEC MLH3 MMP16 MMS19 MOB2 MOGS MORF4L2 MOV10 MPI MPST MRI1 MRM1 MRM3 MRPL11 MRPL12 MRPL13 MRPL14 MRPL16 MRPL17 MRPL19 MRPL24 MRPL37 MRPL39 MRPL44 MRPL45 MRPL46 MRPL50 MRPL51 MRPL9 MRPS18B MRPS2 MRPS22 MRPS23 MRPS28 MRPS31 MRPS34 MRPS6 MRPS9 MSH2 MSH6 MSN MSRA MT-ATP8 MTA2 MTCH1 MTCH2 MTDH MTHFD1L MTMR6 MTOR MTPN MTR MTREX MVD MVP MYBBP1A MYDGF MYH10 MYH14 MYH9 MYL12B MYL6 MYO1C MYOF NAA15 NAA25 NADK2 NAE1 NAGK NAMPT NANS NAP1L1 NAP1L4 NAPA NAPG NARS1 NARS2 NASP NAT10 NAXE NCAPD3 NCAPG NCAPH NCBP1 NCEH1 NCKAP1 NCLN NCOA5 NCOA7 NDC80 NDRG1 NDRG3 NDUFA13 NDUFA2 NDUFA8 NDUFAF2 NDUFB10 NDUFS1 NDUFV1 NECAP1 NECTIN1 NEDD8 NELFB NELFCD NELFE NENF NFAT5 NFKB1 NFKB2 NFS1 NHERF1 NHLRC2 NHP2 NHSL3 NIBAN2 NIF3L1 NIPSNAP2 NIT2 NKRF NLE1 NLN NLRP12 NMD3 NME1 NME2 NMT1 NNT NOCT NOL9 NOLC1 NOMO1 NONO NOP2 NOP56 NOPCHAP1 NOSIP NPC1 NPEPPS NPLOC4 NPM1 NPTN NQO1 NSDHL NSF NSFL1C NSUN2 NT5C NT5C2 NT5C3A NT5DC1 NTAN1 NTPCR NUB1 NUBP1 NUBP2 NUCB1 NUCKS1 NUCLEOLIN NUDC NUDCD2 NUDT2 NUDT21 NUDT5 NUMA1 NUMB NUP133 NUP153 NUP155 NUP205 NUP210 NUP214 NUP50 NUP88 NUP93 NUP98 NXF1 OAT OCIAD1 OGA OGDH OGFR OGT OPA1 OPLAH OPTN OR9A4 OSBP OSBPL3 OTUB1 OVCA2 OXSR1 P3H1 P3H4 P4HA1 P4HA2 P4HB PA2G4 PAAF1 PABIR1 PABPC4 PACSIN2 PAFAH1B1 PAICS PAIP1 PAK2 PAK4 PALLD PALM2AKAP2 PALS2 PAPSS1 PARK7 PARP1 PARP14 PARP4 PATL1 PAWR PBK PBXIP1 PC PCBP1 PCF11 PCIF1 PCK2 PCMT1 PCNA PCNP PCNT PDAP1 PDCD4 PDCD5 PDCD6 PDCD6IP PDE12 PDHA1 PDHB PDIA3 PDIA4 PDIA6 PDLIM1 PDLIM5 PDLIM7 PDPR PDS5A PDS5B PDXDC1 PEA15 PEBP1 PELO PEPD PES1 PEX11B PEX19 PFAS PFDN2 PFDN6 PFKFB2 PFKL PFKM PFKP PFN1 PGAM1 PGAM5 PGD PGK1 PGLS PGM1 PGM2 PGM3 PGRMC1 PGRMC2 PHACTR4 PHB1 PHB2 PHF5A PHF6 PHGDH PHPT1 PHYH PHYHD1 PI4K2A PI4KA PICALM PIGK PIK3R4 PIN1 PIP4K2C PITHD1 PITPNB PITRM1 PKM PKN2 PKP3 PLAA PLCB3 PLCH1 PLD3 PLEC PLEKHA5 PLG PLIN3 PLOD1 PLOD2 PLOD3 PLP2 PLRG1 PLS1 PLS3 PLXNB2 PMM1 PMPCA PMVK PNP PNPO PNPT1 POFUT1 POGZ POLA2 POLD1 POLR1C POLR2A POLR2B POLR2H POP1 POR POSTN PPA1 PPAT PPCS PPFIA1 PPFIBP1 PPIA PPIB PPID PPIF PPIP5K2 PPL PPM1A PPM1B PPM1F PPM1G PPME1 PPP1CB PPP1R13L PPP1R2 PPP1R3D PPP1R7 PPP2R1A PPP2R2A PPP2R3A PPP2R5D PPP5C PPP6R2 PPP6R3 PQBP1 PRC1 PRDX1 PRDX2 PRDX3 PRDX4 PRDX5 PRDX6 PREP PRICKLE4 PRIM1 PRKACA PRKAR1A PRKAR2A PRKCA PRKCD PRKCI PRKCSH PRKDC PRKRA PRMT5 PROCR PRPF19 PRPF3 PRPF4 PRPF40A PRPF6 PRPF8 PRPS1 PRPS2 PRRC1 PRRC2A PRRC2C PRSS1 PRUNE2 PSAP PSAT1 PSIP1 PSMA1 PSMA2 PSMA3 PSMA4 PSMA6 PSMB1 PSMB2 PSMB3 PSMB4 PSMB5 PSMB6 PSMB7 PSMB9 PSMC1 PSMC2 PSMC3 PSMC4 PSMC6 PSMD1 PSMD10 PSMD11 PSMD12 PSMD13 PSMD14 PSMD2 PSMD3 PSMD4 PSMD6 PSMD7 PSMD8 PSME2 PSME3IP1 PSMG2 PSPC1 PSPH PTBP1 PTGES2 PTGES3 PTGFRN PTMS PTP4A2 PTPA PTPN1 PTPN12 PTPN23 PTPRF PTPRK PUF60 PUM1 PUM2 PURA PUS1 PUS7 PXDC1 PXN PYCR2 PYCR3 PYGB PYGL PYM1 QARS1 QDPR QNG1 QRSL1 QSOX2 QTRT1 RAB10 RAB13 RAB14 RAB18 RAB1A RAB1B RAB21 RAB27A RAB3GAP1 RAB3GAP2 RAB5IF RAB7A RAB8A RABEPK RABL6 RAC1 RACGAP1 RACK1 RAD23A RAD23B RAD50 RAE1 RAF1 RALB RAN RANBP1 RANBP10 RANBP2 RANBP3 RANGAP1 RAP1GDS1 RAPH1 RARS1 RAVER1 RBBP4 RBBP6 RBBP9 RBM12 RBM14 RBM15 RBM17 RBM25 RBM26 RBM3 RBM6 RBM8A RBP4 RBX1 RCC2 RCCD1 RCN1 RDH14 RDX RECQL REEP5 REL RELA RELCH RELL1 REPIN1 RETSAT RFC1 RFC2 RFC3 RFC4 RHEB RHOA RHOC RHOG RIC8A RIGI RIOK1 RIPOR1 RMDN1 RMDN3 RNF113A RNF114 RNF213 RNH1 RNMT RNPEP ROBO1 ROCK1 ROCK2 RPA1 RPA2 RPAP3 RPE RPF2 RPIA RPL10A RPL11 RPL13 RPL13A RPL14 RPL17 RPL18 RPL18A RPL19 RPL21 RPL22 RPL23 RPL23A RPL24 RPL26 RPL26L1 RPL27 RPL27A RPL28 RPL29 RPL3 RPL30 RPL31 RPL32 RPL34 RPL35 RPL35A RPL36 RPL36A RPL37 RPL37A RPL38 RPL39 RPL4 RPL5 RPL6 RPL7 RPL7A RPL8 RPLP0 RPLP2 RPN1 RPN2 RPP25L RPRD1B RPRD2 RPS10 RPS11 RPS12 RPS13 RPS14 RPS15 RPS15A RPS16 RPS17 RPS18 RPS19 RPS2 RPS20 RPS21 RPS23 RPS25 RPS26 RPS27A RPS3A RPS4X RPS5 RPS6 RPS6KA3 RPS7 RPS8 RPS9 RPSA RRM1 RRM2 RRP12 RRP15 RRP1B RSBN1L RSL1D1 RSU1 RTCA RTCB RTF1 RTN3 RTN4 RTRAF RUFY1 RUVBL1 RUVBL2 RYBP S100A10 S100A11 S100A16 S100A4 S100A6 SACM1L SACS SAE1 SAR1A SARNP SARS1 SARS2 SART1 SART3 SBDS SBNO1 SCAMP3 SCCPDH SCFD1 SCLY SCO1 SCP2 SCRN1 SCYL1 SDAD1 SDF2 SDF2L1 SDHA SEC23A SEC23B SEC23IP SEC24A SEC24B SEC24C SEC31A SEC61A1 SEC61B SEC62 SEC63 SEH1L SEL1L SEPTIN10 SEPTIN2 SEPTIN7 SEPTIN8 SEPTIN9 SERBP1 SERPINB1 SERPINB6 SERPIND1 SERPINF1 SERPINF2 SERPINH1 SET SETD7 SF1 SF3A1 SF3A2 SF3A3 SF3B2 SFPQ SFXN1 SFXN3 SGTA SH2D4A SH3BGRL SH3GL1 SH3GLB1 SH3GLB2 SH3KBP1 SHMT1 SIN3A SKIC3 SKIC8 SKP1 SLC25A11 SLC25A12 SLC25A13 SLC25A22 SLC25A24 SLC25A3 SLC25A5 SLC27A4 SLC2A1 SLC3A2 SLC4A1AP SLIRP SLK SMARCC2 SMC1A SMC3 SMC4 SMCHD1 SMG9 SMS SND1 SNRNP200 SNRNP40 SNRPA SNRPA1 SNRPB2 SNRPC SNRPD2 SNRPD3 SNRPG SNTB2 SNU13 SNW1 SNX1 SNX12 SNX2 SNX27 SNX5 SNX6 SNX8 SOD1 SORD SPAG9 SPARCL1 SPATS2L SPCS2 SPICE1 SPR SPRR3 SPTAN1 SPTBN1 SPTLC1 SPTLC2 SPTY2D1 SQLE SQSTM1 SRI SRM SRP14 SRP68 SRP72 SRP9 SRPK2 SRPRA SRPRB SRRM1 SRRM2 SRRT SRSF2 SRSF3 SRSF6 SRSF7 SSB SSBP1 SSC4D SSH3 SSR4 SSRP1 SSU72 ST13 STAG2 STAM2 STAT1 STAU1 STAU2 STEAP3 STIM2 STIP1 STK10 STK26 STK3 STK38 STOM STRAP STRN STRN3 STT3A STUB1 STX16 STX17 STX4 STX5 STX6 STXBP1 STXBP2 STXBP3 SUB1 SUCLA2 SUCLG1 SUCLG2 SUGT1 SUMF2 SUMO2 SUMO3 SUPT16H SUPT5H SUPT6H SWAP70 SYAP1 SYNCRIP SYNJ2BP SYVN1 SZRD1 TACC3 TADA3 TAF15 TAGLN2 TALDO1 TANC1 TANC2 TAOK1 TAOK3 TAPBP TARDBP TARS1 TBC1D15 TBC1D9B TBCA TBCB TBCD TBCE TBK1 TBL2 TBPL2 TCEA1 TCERG1 TCIRG1 TCOF1 TCP1 TDRD15 TEC TELO2 TEPSIN TF TFAM TFG TFIP11 TFRC TGIF2 TGM2 THBS1 THOC3 THOP1 THRAP3 THYN1 TIAL1 TIGAR TIMM13 TIMM44 TIMM50 TIMM8A TIPRL TJP1 TJP2 TKFC TKT TLE3 TLN1 TLN2 TM9SF3 TMA7 TMCO1 TMED10 TMED5 TMED9 TMEM205 TMEM214 TMEM263 TMEM43 TMF1 TMOD3 TMPO TMSB10 TMUB2 TMX1 TMX2 TNFRSF10B TNIK TNPO3 TNS3 TOLLIP TOMM34 TOMM6 TOMM70 TOP1 TOR1AIP1 TP53I3 TPBG TPD52 TPD52L2 TPM1 TPM2 TPM3 TPM4 TPMT TPP1 TPP2 TPR TPT1 TRAP1 TRAPPC3 TRIM25 TRIM26 TRIM28 TRIM33 TRIP10 TRIP13 TRIP4 TRIP6 TRIR TRMT1 TRMT10C TRMT112 TRMT6 TRMT61A TRNT1 TSFM TSLIG3B TSNAX TSR1 TTC1 TTC9C TTI2 TTLL12 TTN TTYH3 TUBA1C TUBA4A TUBB TUBB2B TUBB3 TUBB4A TUBB4B TUBB6 TUBG1 TUBGCP2 TUFM TWF1 TXLNA TXLNG TXN TXNDC17 TXNDC5 TXNDC9 TXNL1 TXNRD1 TYMP TYMS U2AF1 U2AF2 U2SURP UAP1 UBA1 UBA2 UBA3 UBA5 UBAC1 UBAP1 UBAP2 UBAP2L UBE2C UBE2I UBE2K UBE2L3 UBE2O UBE2V1 UBE2V2 UBE2Z UBE3C UBFD1 UBL4A UBL5 UBLCP1 UBR4 UBTF UCHL3 UCHL5 UFC1 UFD1 UFL1 UGDH UGGT1 UGP2 UHRF1 UIMC1 UMPS UNC119B UNC45A UNG UPF1 UPP1 UQCRB UQCRC1 UQCRC2 USO1 USP10 USP14 USP15 USP19 USP39 USP47 USP5 USP7 USP9X UTRN VAPA VAPB VARS1 VASP VAT1 VAV2 VCL VCP VCPIP1 VDAC1 VDAC2 VDAC3 VGLL4 VIM VMA21 VPS13C VPS26A VPS35 VPS45 VPS4B VPS50 VPS51 VRK1 VTA1 VTI1B VTN WAPL WARS1 WASHC2A WASHC4 WASHC5 WASL WBP11 WDHD1 WDR1 WDR11 WDR12 WDR13 WDR26 WDR44 WDR48 WDR5 WDR55 WDR6 WDR74 WDR82 WFS1 WIPF2 XAB2 XIRP2 XPNPEP1 XPO1 XPO5 XPO6 XPO7 XPOT XRCC5 XRCC6 XRN1 XRN2 YAP1 YARS1 YBX1 YIPF4 YKT6 YRDC YTHDF2 YTHDF3 YWHAB YWHAG YWHAH YWHAQ YY1 ZC3H15 ZC3HAV1 ZC3HAV1L ZCCHC17 ZMPSTE24 ZMYM4 ZNF185 ZNF24 ZNRD2 ZRANB2 ZYX

Column: 41586_2024_7620_MOESM5_ESM.xls-Sheet1-Unnamed_3
Genes (1595): AACS AATF ABCE1 ABCF1 ABCF2 ABCF3 ABLIM1 ACAA2 ACAP2 ACIN1 ACLY ACSF3 ACTB ACTBL2 ACTN4 ACTR2 ADAR ADISSP ADK ADNP ADSS2 AFAP1 AGFG1 AHCTF1 AHCY AHCYL1 AHDC1 AHNAK AHNAK2 AHSA1 AIP AK1 AK2 AKAP8 AKAP8L AKR1B1 AKT1S1 ALDOA ALKBH2 ALPP ALYREF ANAPC10 ANKRD11 ANKZF1 ANLN ANP32A ANP32E ANXA1 ANXA11 ANXA2 ANXA5 ANXA6 AP2B1 AP3D1 APEX1 API5 APIP AQR ARCN1 ARF3 ARF6 ARFGAP1 ARFGAP2 ARFIP2 ARGLU1 ARHGAP28 ARHGAP5 ARHGDIA ARHGEF1 ARHGEF16 ARID4B ARL14EP ARL3 ARL6IP4 ARL6IP5 ARMC1 ARNT2 ARPC4 ARPC5 ARPC5L ARPIN ARPP19 ASDURF ASNS ASS1 ATAD2B ATF1 ATF7 ATG3 ATG7 ATN1 ATOX1 ATP2A2 ATP5F1A ATP5F1B ATP6V1B2 ATR ATRIP ATRX ATXN1 ATXN10 ATXN1L ATXN2L AURKA BACC1 BACH1 BAG1 BAG2 BAG6 BAHD1 BAIAP2L1 BARD1 BAZ1B BBX BCAS2 BCCIP BCL9L BCLAF1 BCOR BIN1 BLM BMS1 BOD1L1 BPNT1 BPTF BRD2 BRD3 BRD4 BRD8 BRIX1 BRPF1 BTAF1 BTF3 BUD31 BZW1 BZW2 C11orf98 C19orf53 C1orf174 C1orf198 C1orf35 C1orf52 C5orf24 C9orf40 C9orf78 CACYBP CAD CALB2 CALD1 CALM3 CALR CALU CAMK2D CAMK2G CAMSAP2 CAND1 CANX CAP1 CAPRIN1 CAPZA1 CAPZB CASP7 CASP8AP2 CAST CASZ1 CAT CAVIN3 CBFB CBLL1 CBR1 CBX3 CBX5 CCAR2 CCDC124 CCDC25 CCDC47 CCDC50 CCDC6 CCDC86 CCNA2 CCNT1 CCS CCT2 CCT3 CCT4 CCT5 CCT6A CCT7 CCT8 CD2BP2 CD55 CDC37 CDC40 CDC42 CDC5L CDC73 CDCA5 CDK12 CDK13 CDK2 CDK7 CDKN1C CDV3 CDYL CEBPZ CELF1 CENPV CEP170 CEP43 CFAP20 CFDP1 CFL1 CFL2 CHAF1A CHAMP1 CHCHD2 CHD3 CHD4 CHD8 CHERP CHMP1A CHMP1B CHMP2A CHMP2B CHMP4A CHMP4B CHMP5 CHORDC1 CHRAC1 CHTF18 CHTF8 CIAPIN1 CIC CISD1 CKB CKS2 CLASRP CLINT1 CLIP2 CLSPN CLTA CLTB CLTC CMBL CMIP CMSS1 CMTR1 CNBP CNN2 CNN3 CNOT1 CNOT12 CNOT2 CNOT3 CNOT6L COASY COIL COMMD8 COPS4 CORO1C COTL1 CPNE1 CPNE3 CPS1 CPSF1 CPSF2 CPSF3 CPSF6 CRABP2 CREB1 CREBBP CREM CRIP1 CRIP2 CRIPT CRNKL1 CRTC2 CRTC3 CSDE1 CSE1L CSNK1A1 CSNK2A2 CSRP1 CSRP2 CSTF3 CT45A3 CTBP2 CTCF CTDP1 CTDSPL2 CTNNBL1 CTNND1 CTTN CUL1 CUL3 CUL4A CUL4B CUL5 CUX1 CWC15 CWC27 CWF19L1 CWF19L2 CXXC5 CYB5R3 CYCS CYLC2 CYRIB CZIB DAAM1 DAXX DAZAP1 DBI DBN1 DBNL DCAF1 DCAF13 DCPS DCTN6 DCUN1D5 DDB2 DDT DDX1 DDX17 DDX18 DDX20 DDX21 DDX24 DDX27 DDX39B DDX3X DDX41 DDX42 DDX46 DDX5 DDX52 DDX55 DEK DEPDC7 DERPC DFFA DGCR8 DHX15 DHX16 DHX36 DHX37 DHX38 DHX9 DIAPH1 DIDO1 DIS3 DKC1 DLGAP4 DNAJC17 DNAJC8 DNM1L DNMT1 DNTTIP1 DNTTIP2 DOP1A DOT1L DPCD DPF2 DPH5 DPYSL2 DR1 DRAP1 DRG2 DSP DSTN DUS1L DYNLL1 EAF1 EAF2 EBNA1BP2 ECHDC1 ECPAS EDF1 EEF1B2 EEF1D EEF1G EEF2 EEFSEC EFHD2 EGLN1 EHHADH EHMT1 EHMT2 EIF1AX EIF2A EIF2B3 EIF2S1 EIF2S2 EIF2S3B EIF3A EIF3B EIF3D EIF3E EIF3G EIF3J EIF3L EIF3M EIF4A1 EIF4A3 EIF4B EIF4EBP1 EIF4G1 EIF4G2 EIF4H EIF5 EIF5A EIF5B ELAVL1 ELL ELOA EMD EMG1 EMSY ENAH ENO1 ENSA EP400 EPB41L1 EPRS1 ERCC3 ERCC5 ERCC6 ERF ESF1 EWSR1 EXOC8 EXOSC10 EYA3 FAM107A FAM107B FAM50A FANCB FANCD2 FARSB FBL FBXO5 FDPS FEN1 FHL2 FIGNL1 FIP1L1 FKBP3 FKBP4 FKBP5 FLNA FLNB FLYWCH2 FNBP1L FNBP4 FOSL2 FOXC2 FOXJ3 FOXK2 FRG1 FSCN1 FSIP2 FTH1 FTSJ3 FUBP1 FUS GABPA GAPDH GAPVD1 GARS1 GART GATAD2A GATAD2B GCLM GCN1 GDA GEMIN5 GFM1 GFPT1 GIGYF1 GIGYF2 GINS3 GIPC1 GIPC3 GLG1 GLUL GMFB GMNN GMPS GNL2 GNL3 GNL3L GOLGA8S GON7 GPALPP1 GPATCH11 GPATCH4 GPATCH8 GPI GPKOW GPN1 GPRC5A GPS2 GPSM1 GSDME GSE1 GSK3B GSPT2 GSTM1 GSTM3 GSTO1 GTF2B GTF2E1 GTF2E2 GTF2F1 GTF2F2 GTF2H3 GTF2I GTF3C1 GTF3C2 GTF3C4 GTPBP4 H1-10 H1-2 H2AC14 H2AC6 H2AX H2AZ2 H2BC12L H2BC13 H2BC14 H2BC15 H2BC18 H2BC21 H2BC26 H2BC5 H3C15 H4C1 HARS1 HAT1 HCFC1 HDAC1 HDAC2 HDAC4 HDAC5 HDAC6 HDAC7 HDGF HDGFL2 HDIP1 HDLBP HELLS HEXIM1 HINT1 HIRIP3 HIVEP1 HK2 HLTF HMBS HMG20B HMGA1 HMGB1 HMGB3 HNRNPA0 HNRNPA1 HNRNPA2B1 HNRNPAB HNRNPC HNRNPD HNRNPF HNRNPH1 HNRNPK HNRNPL HNRNPM HNRNPR HNRNPU HNRNPUL2 HOXA11 HOXC10 HSD17B10 HSP90AA1 HSP90AB1 HSP90B1 HSPA1B HSPA2 HSPA4 HSPA4L HSPA5 HSPA6 HSPA8 HSPA9 HSPB1 HSPD1 HSPE1 HSPH1 HTATSF1 HUWE1 HYPK ICE1 ICE2 IK IL2RB ILF3 ILK ILKAP IMPDH2 ING3 INIP INPPL1 INTS1 INTS12 INTS3 INTS4 IPO8 IQGAP1 IRF2 IRF2BP1 IRF2BP2 IRF2BPL ISY1 IWS1 JMJD1C JPT1 JUN JUNB KARS1 KAT7 KATNA1 KBTBD2 KDM1B KDM2A KDM3A KDM3B KDM4A KDM5C KHDC4 KHDRBS1 KHSRP KIAA1143 KIAA1671 KIAA1958 KIF1C KIF2A KIF2C KIF4A KIF5B KMT2A KMT2B KMT2E KNL1 KNOP1 KPNA1 KPNA3 KPNA4 KPNA6 KPNB1 KRR1 KRT18 LACTB LANCL1 LAP3 LARP1 LARP7 LARS1 LASP1 LDHA LDHB LDHC LENG8 LEO1 LIG1 LIMA1 LIMCH1 LIMS1 LIN37 LIN54 LLPH LMCD1 LMNA LMO7 LOC102724594 LPP LRBA LRIF1 LRRC59 LRWD1 LSM14A LTV1 LUC7L LYSMD2 MACROH2A1 MADD MAFK MAGED2 MAGOH MAMLD1 MAP2K3 MAP2K4 MAP2K6 MAP2K7 MAP4 MAPRE1 MASTL MATR3 MBD2 MBD3 MBD4 MCM3 MCM3AP MCRIP2 MCRS1 MDC1 MDH2 MEAF6 MECOM MECP2 MED1 MED12 MED27 MED6 MEF2D MEN1 METTL1 METTL18 METTL2A METTL3 METTL5 MFAP1 MGA MIDEAS MIER1 MIF MISP MITF MKI67 MKRN2 MLH1 MNAT1 MNT MOB1A MORC2 MORC3 MORF4L1 MPHOSPH10 MPHOSPH6 MRE11 MRGBP MRTO4 MSH2 MSH6 MSL1 MSN MTA1 MTA2 MTA3 MTCL3 MTHFD1 MTREX MYBL2 MYCBP MYG1 MYH11 MYH9 MYL6 MYO5B NAA80 NAB2 NABP1 NACA NACC1 NAE1 NAMPT NANS NAP1L1 NAP1L4 NAPG NARF NASP NAT10 NBN NCAPD2 NCAPG NCAPH NCBP1 NCBP2 NCDN NCF4 NCK1 NCOA2 NCOA3 NCOA6 NCOR1 NCOR2 NECAP1 NECAP2 NEDD8 NELFA NELFE NFATC2IP NFIA NFIC NFIL3 NFIX NFX1 NFYA NHLRC2 NHSL2 NIBAN2 NIFK NIPBL NKAP NKRF NME2 NMNAT1 NOC2L NOC3L NOC4L NOL10 NOL11 NOL6 NOL7 NOLC1 NONO NOP14 NOP16 NOP2 NOP56 NOP58 NOP9 NOPCHAP1 NPEPL1 NPM1 NSD2 NSD3 NSF NSFL1C NSMCE1 NSRP1 NSUN2 NUB1 NUCKS1 NUCLEOLIN NUDC NUDT21 NUFIP1 NUFIP2 NUMA1 NUP133 NUP153 NUP50 NUP58 NUP98 NVL NXF1 OBI1 OGA OGFR OGT OLA1 OR51E2 ORC2 ORC3 OTUD7B P4HB PA2G4 PABIR2 PABPC1 PABPC4L PABPN1 PACS1 PAF1 PAFAH1B1 PAGR1 PAICS PAIP1 PAK1IP1 PAK2 PALLD PALM2AKAP2 PAPOLB PAPSS1 PARD3 PARG PARK7 PARN PARP1 PARVA PATJ PATZ1 PAWR PAXIP1 PAXX PBK PCBP1 PCBP2 PCF11 PCGF1 PCLAF PCMT1 PCNA PCNP PCYT1A PDAP1 PDCD4 PDCD5 PDIA3 PDLIM1 PDLIM5 PDLIM7 PDS5A PELP1 PES1 PFDN2 PFDN4 PFDN6 PFKL PFKM PFKP PFN1 PGAM1 PGD PGK1 PGLS PHAX PHB1 PHB2 PHC2 PHC3 PHF10 PHF20L1 PHF21A PHF23 PHF3 PHF5A PHF6 PHGDH PHIP PHRF1 PIN4 PINX1 PIP4K2C PJA2 PKM PKN1 PKN2 PLA2G4A PLEC PLEKHA2 PLIN3 PLK1 PLRG1 PLS3 PMPCA PMVK PNKP PNN POGZ POLA1 POLA2 POLB POLD1 POLD2 POLD3 POLD4 POLDIP3 POLE4 POLI POLL POLR1G POLR2A POP1 PPA1 PPA2 PPHLN1 PPIA PPIB PPIG PPIL2 PPIL4 PPM1G PPME1 PPP1CA PPP1CB PPP1CC PPP1R10 PPP1R11 PPP1R12A PPP1R13L PPP1R14B PPP1R2 PPP1R8 PPP2R1A PPP2R2A PPP2R5C PPP2R5D PPP4R3A PPWD1 PQBP1 PRC1 PRCC PRDM2 PRDX1 PRDX2 PRDX6 PRKAR1A PRKAR2A PRKAR2B PRKDC PRKRIP1 PRMT2IP PRMT5 PRP4K PRPF19 PRPF3 PRPF31 PRPF38B PRPF4 PRPF6 PRPF8 PRR12 PRRC2B PRRC2C PSIP1 PSMA1 PSMA2 PSMA4 PSMA6 PSMA7 PSMB3 PSMB7 PSMC1 PSMC2 PSMC3 PSMD11 PSMD12 PSMD4 PSMD7 PSMD9 PSME3 PSME3IP1 PSMG1 PSPC1 PTBP1 PTBP2 PTBP3 PTGES3 PTMA PTMS PTPN2 PUF60 PUS7 PWP2 PWWP2A PYGL QRICH1 QSER1 RAB13 RAB3GAP2 RABEPK RABGGTB RABL6 RACGAP1 RAD17 RAD18 RAD50 RAD51AP1 RAD54B RAI1 RALY RAN RANBP1 RANBP2 RBBP4 RBBP5 RBBP6 RBBP7 RBM10 RBM14 RBM15 RBM17 RBM22 RBM25 RBM26 RBM27 RBM28 RBM33 RBM39 RBM5 RBM6 RBMX RBPJ RCC2 RCOR1 RCOR3 RECQL REEP5 RELA REXO2 REXO4 RFC1 RFC4 RFX5 RGS10 RIC8A RIF1 RIMS4 RIOX2 RMI1 RNASEH2A RNASEH2B RNF113A RNF114 RNF20 RNF213 RNGTT RNMT RNPS1 ROCK1 RP9 RPA1 RPGRIP1 RPL10 RPL10A RPL11 RPL12 RPL13 RPL13A RPL14 RPL17 RPL18A RPL19 RPL22 RPL23A RPL24 RPL27 RPL27A RPL28 RPL29 RPL3 RPL30 RPL34 RPL35 RPL35A RPL36 RPL37A RPL4 RPL5 RPL6 RPL7 RPL7A RPL8 RPL9 RPN1 RPP38 RPRD2 RPS10 RPS11 RPS12 RPS13 RPS14 RPS16 RPS17 RPS18 RPS19 RPS2 RPS20 RPS21 RPS23 RPS24 RPS25 RPS27A RPS28 RPS29 RPS3 RPS3A RPS4X RPS5 RPS6 RPS6KA4 RPS7 RPS8 RPS9 RPSA RPUSD2 RREB1 RRM2 RRP1 RRP12 RRP15 RRP1B RRP8 RRP9 RRS1 RSBN1 RSBN1L RSF1 RSL1D1 RSL24D1 RSRC1 RSRC2 RTF1 RTF2 RUVBL2 RXRB RYBP S100A10 S100A11 S100A16 S100A2 S100A4 S100A6 SAE1 SAFB SAFB2 SAMD11 SAP130 SAP30 SAP30BP SARNP SART1 SART3 SBDS SBNO1 SCAF1 SCAF11 SCAMP3 SCIN SCYL1 SEC61B SELENOH SENP3 SEPTIN7 SEPTIN9 SERBP1 SET SETD2 SF1 SF3A1 SF3A2 SF3A3 SF3B1 SF3B2 SF3B6 SFMBT1 SFN SFPQ SFR1 SFSWAP SH2D4A SH3GL1 SH3GL2 SH3GLB2 SHC1 SHMT2 SHOC2 SHTN1 SIN3A SIN3B SINHCAF SIRAL1 SIRT1 SKP1 SLBP SLC25A1 SLC25A3 SLC25A5 SLC25A6 SLC27A2 SLC27A3 SLC27A4 SLC35B2 SLC3A2 SLC4A1AP SLK SLTM SLU7 SMARCA4 SMARCA5 SMARCAD1 SMARCC1 SMARCC2 SMARCD1 SMC1A SMC2 SMC3 SMC5 SMCHD1 SMN1 SMNDC1 SMS SNAP29 SNF8 SNRNP40 SNRPA SNRPA1 SNRPB2 SNRPD3 SNRPE SNU13 SNW1 SNX2 SNX5 SNX6 SNX9 SOAT1 SOD1 SON SORBS3 SPAG7 SPART SPEN SPIN1 SPTBN1 SRBD1 SREK1 SRP14 SRPK1 SRPRA SRRM1 SRRM2 SRRT SRSF2 SRSF3 SRSF4 SRSF5 SRSF6 SS18 SS18L1 SSB SSBP3 SSBP4 SSH3 SSNA1 SSRP1 ST3GAL5 STAT1 STAT3 STEEP1 STIP1 STK26 STK3 STK4 STMN1 STRBP STRN STXBP1 SUB1 SUDS3 SUGP1 SUGP2 SUMO2 SUPT16H SUPT5H SURF2 SUZ12 SYMPK TAF15 TAF2 TAF4 TAF7 TAGLN2 TALDO1 TANGO6 TARDBP TARS1 TBC1D13 TBCA TBL1XR1 TCEA1 TCEAL1 TCEAL4 TCF19 TCF20 TCF3 TCOF1 TDP1 TEAD1 TELO2 TERF2 TERF2IP TES TFAP2A TFAP4 TFIP11 THOC2 THRAP3 THUMPD1 THYN1 TIA1 TIMELESS TJP2 TK1 TKT TLE1 TLE3 TLK2 TLN1 TMA16 TMA7 TMOD3 TMPO TNK1 TOM1L1 TOP1 TOP1MT TOP2B TOX4 TP53BP1 TP53BP2 TPD52 TPD52L2 TPI1 TPM4 TPR TPX2 TRA2A TRA2B TRAP1 TRERF1 TRIM24 TRIM25 TRIM28 TRIM29 TRIM33 TRIM37 TRIM47 TRIP4 TRIR TRMT1 TRMT10A TRMT6 TRPS1 TRUB1 TSEN54 TSLIG2 TSLIG3A TSN TSNAX TSR1 TSSC4 TTC33 TTLL12 TTN TUBA1B TUBB TUBB4B TUFM TWF2 TXN TXNDC9 TXNL4A TXNRD1 U2AF2 U2SURP UBA1 UBA2 UBE2E1 UBE2E2 UBE2E3 UBE2K UBE2L5 UBE2M UBE2N UBE2T UBE2V1 UBE2V2 UBE4B UBN2 UBTF UBXN1 UBXN7 UFC1 UFD1 UGDH UGT2A1 UHRF1 UIMC1 UNC45A UNG UPF1 USP1 USP13 USP22 USP24 USP3 USP47 USP5 USP7 UTP23 UTP25 UTP3 VAPA VAPB VARS1 VASP VAV2 VBP1 VCL VDAC1 VDAC2 VDAC3 VIM VPS33B VTA1 VWA5A WAC WAPL WBP11 WBP4 WDHD1 WDR12 WDR33 WDR36 WDR4 WDR41 WDR43 WDR44 WDR45B WDR70 WDR73 WDR74 WDR77 WEE1 WIZ WRNIP1 XAB2 XAGE2 XPC XPO1 XPO5 XPO7 XRCC1 XRCC4 XRCC5 XRCC6 YAP1 YARS1 YKT6 YLPM1 YOD1 YTHDC1 YWHAB YWHAE YWHAG YWHAQ YWHAZ YY1 ZBTB1 ZBTB10 ZBTB21 ZBTB4 ZBTB43 ZBTB7A ZBTB7B ZC3H11A ZC3H14 ZC3H15 ZC3H18 ZC3H4 ZC3H8 ZC3HAV1 ZCCHC8 ZFAND1 ZFC3H1 ZFHX3 ZFP91 ZFR ZHX1 ZHX3 ZMAT2 ZMIZ1 ZMYM1 ZMYM2 ZMYM3 ZMYM4 ZMYND8 ZNF148 ZNF207 ZNF217 ZNF280C ZNF281 ZNF318 ZNF326 ZNF462 ZNF503 ZNF592 ZNF598 ZNF609 ZNF622 ZNF638 ZNF644 ZNF687 ZNF787 ZNF800 ZRANB2 ZYX
